Gene lists read by software from the paper's tables and supplementary files (Rummagene). Names were converted to human gene symbols, whatever the organism studied; row order is not kept.

Genes (245): GOLT1B, PSMD7, DHRS7B, HNRNPL, PSMA3, KIF5B, MGLL, COPZ1, UBL4A, MME, CLTB, COQ3, TOMM70, TMX3, CTNNB1, PSMD14, ARHGEF7, GADD45GIP1, STK26, MRPL28, MRPL44, HSP90B1, KPNB1, ITGA5, ALDH9A1, DAP3, SCAMP3, ACTR1A, EEF1E1, SQSTM1, CMSS1, ESAM, BDH1, PRMT5, RDH11, POLR2B, MRPL39, YWHAQ, EEF1G, SERPINH1, TUBB3, UBQLN2, GLUD1, NAPB, GCAT, PEF1, AGTRAP, PTPRD, UGDH, ARFGEF2, PSMC6, ATP2B1, STX12, BCAP31, TTC1, CLTCL1, PSMD10, PCBP2, PSMD5, FLAD1, ATP5MF-PTCD1, IPO7, HMGCL, G3BP1, PSME1, THEM6, MRC2, ACOT8, SMN1, EIF4E2, ZNRD2, PABPC1, MRPL4, PCMT1, UBQLN1, TLN1, SRI, MRPS10, NFKB2, SURF4, RNF126, TK1, MRPS15, HLA-C, DCXR, CD70, FAF2, TOR1AIP2, ANKRD28, TUBB4A, APRT, ATP1B3, UBQLN4, EGFR, TXNL1, UGGT1, EIF3A, PYM1, MED15, PYCR3, ACTR1B, EIF3F, PTTG1IP, CLPP, DYNC1LI1, GET3, VCPIP1, ATP2A2, EPRS1, SRR, STX8, STIP1, LRPPRC, LMAN2, RTTN, RRAS, VARS1, SPTBN1, TBC1D8B, PPP2R1A, PSAP, RNF5, YWHAE, STX18, LARP4, GIGYF2, ITGB5, MRPS11, APP, HSPA9, NUP50, CDC37, CD40, SLC29A1, RACK1, NSDHL, C1QBP, RPL7L1, PITPNB, BZW1, MRPL23, DPM1, IARS2, PSMD4, NFS1, RAD23B, ECE1, MRPL3, PI4K2A, PROCR, SLC30A7, MRPL46, PTGES2, PLXNB2, PYGB, STUB1, MRPL45, MRPL13, NXN, HBE1, LONP1, MRPS31, GLS, NCALD, YWHAG, MRPS22, CYC1, FUBP1, CDH2, SRP19, NUP93, PSMD8, PSMD2, CLCC1, MRPL15, CLTC, XPO5, RAB34, DDB1, EIF3H, EIF4G1, API5, MRPS27, CLTA, PTK7, ADRM1, MELTF, SNRPN, PSMD13, TMEM43, MCM7, PSMD12, ITGA2, GPD2, ATP2B2, NAGK, TBC1D15, PSME2, CIAO2B, IPO11, MRPL50, H2AJ, PODXL, CTNNA2, CYRIB, MSH6, KPNA2, MST1R, AKAP1, MSH2, GEMIN4, NECTIN2, SGTB, HNRNPA3, YWHAB, GPHN, TRAPPC3, ALCAM, FAM162A, CDK4, TRRAP, SEC23IP, SPTAN1, HSDL2, ZFPL1, ARMC10, MRPS5, YWHAH, BCL2L1, EBI3, PPP2CA, DCBLD2, L1CAM, ITGA3, FASN, TGOLN2, COA7, ARL6IP5, TOR1AIP1, DIAPH1, DHRS7, TEX2, GANAB, PSMD9, LAMTOR1
Column: mmc2.docx-0-Gene

Genes (1838): UTS2, TXNDC5, LLPH, DHRS1, PSEN1, CANX, LPCAT1, HAUS1, PRKCD, CDK17, NUF2, CLPX, TIMCC, MRPL47, EXOSC6, EMC7, ABCF1, MRPL50, SRR, HNRNPC, HAX1, HSD17B7, CDH2, SPG21, RAB2A, EIF3H, ALDH3A2, CYB5R1, ATAD3B, PSMD9, RO60, RAB32, MRPS28, KRT78, SLC16A3, SCPEP1, MELTF, MTHFD1L, SKP1, FASTKD4, HMOX2, TSPAN18, ATP2A2, RAB33B, NXN, CPT2, TBC1D2, THRAP3, PPM1G, KCTD5, ANKRD52, KRT15, HNRNPM, COMT, BICC1, EPRS1, CTSD, POTEJ, DYNC1I2, RAB7A, G3BP1, PRMT5, MRPL53, LYRM7, ALDOA, TRIOBP, PSMD7, TK1, PSMA6, NDUFS1, COG1, ACAD9, RHOC, PTPN23, PTBP2, TUBB4B, GNAS, HLA-G, DKC1, ATP5MF-PTCD1, MRPL22, KPNA1, GIGYF2, SF3B2, PUSL1, MYO15A, HSD17B12, PTGES2, HSPA1L, PPAN-P2RY11, CHLSN, PRPF19, MRPL30, PODXL, LRRC59, ARHGEF7, KRT6C, NAPG, CTNNB1, MLST8, LRATD2, SSB, SQSTM1, TPBG, C1QBP, SCAMP1, ATP5PB, PIP4P2, EXOSC4, GPN1, CCT3, RETREG3, DHCR24, ATP6AP2, EIF4G1, ACADSB, ACSL4, TBC1D9B, PANK4, TOR1AIP1, PEF1, LRRFIP1, TPP1, RBM34, PSME2, CDC42, MAVS, PSMD1, TRA2A, ACAT1, TPM2, GSTK1, HSPA8, GFAP, ELP1, ATP5PD, TBCD, DDX41, API5, RNH1, RBBP4, RPL32, SRSF1, DDOST, TRO, MRPS25, SRSF10, ZW10, SUGT1, BDH1, PTGES, TMPO, BNIP3L, PEX14, RPL34, PSMD11, ANKRD17, RPAP1, AP3D1, GOLM2, CCT5, TEX2, GNA14, ITGA2, PRKCA, CAPZA2, NMNAT1, RPL5, CYB5A, FKBP8, PNPLA6, CDK16, GOLPH3, GCN1, RAB35, LIN7C, VAMP3, TNPO1, YWHAE, TOMM70, UBQLN4, ARL8B, RPL37, NUP50, SPC24, YWHAQ, KRT17, KRT76, HRNR, SSR4, VMP1, PGRMC1, CUL2, BCKDHB, ATP5F1D, AGL, NEK7, FTSJ3, KRT73, ATP5F1A, ESYT1, PFKP, GNA13, SRSF5, GEMIN4, HLA-E, SMC4, L1CAM, RAB6A, IQGAP3, COMMD3, GFPT1, ACOT9, EIF4A3, USP14, ACAP2, ANKRD31, SNU13, RAC1, RPS24, MRPL43, COG7, VMA21, CCDC124, RDH13, HSD17B4, PSMD14, ALYREF, MRPS2, MT-CO2, SCAMP4, LARP4, DLST, NUP93, NOP16, UBXN4, SLC25A24, SLC4A2, AP2B1, BABAM1, RPS3, HRH4, MRPL23, BZW1, PYCR1, SRPRA, AARS1, TMED9, PSMD4, DCTN2, FYCO1, TAPBP, STAU1, ITGA6, POLR2E, SCARB2, PEX19, MRPL27, MTX1, KRT82, PITPNB, MCM4, H1-0, YWHAG, CTNND1, EIF3A, MPZL1, RPS5, PSMD13, RHOG, RPP25L, DEK, EEF1B2, ZWINT, ESYT2, YBX1, MRPS18A, RPS27, GTPBP1, ALDH1L2, ZC3HAV1, CISD2, CDC5L, EPHX1, FGA, RRP15, MRPS10, CDC42BPB, ARFGAP1, PSMD2, SCAMP3, S100A10, ACTR5, LARS1, PFKM, EIF3G, ASPH, TNPO3, RRAS2, SRI, HSPA9, PRNP, PTPN1, NUCLEOLIN, ERLIN1, STK25, HNRNPA2B1, SLC25A13, TUBA8, BAG6, GLS, PCNA, TPRG1L, TBL2, IGF2BP1, CSTF2, SLC30A7, ARHGEF2, PGAM5, RSL24D1, LTV1, FBXO22, NIPSNAP1, ELMOD2, FLCN, RPL7A, ANKRD28, VAC14, MALSU1, KARS1, MRPL49, AIMP1, ATP2B2, ENO3, RPL37A, EXOC3, TRIP13, EXOSC8, LMAN2, MRPL4, ST13, HLA-A, MIF, KRI1, XPO5, PUM1, TMEM165, NSDHL, CAMLG, GADD45GIP1, COPB1, DAP3, PPOX, MRPL41, PPT1, VPS13C, VAT1, SLC38A2, BSDC1, IPO7, ARCN1, HNRNPH1, PIP4K2C, ELAVL1, FAM114A2, RHEB, RAB1A, SDSL, SFXN1, EMC2, MRPS34, DGKZ, ORC6, KRT4, PSMD6, PIP, TFRC, PRKAR2B, PRKRA, MRPL13, MLF2, C8orf33, CLIP2, RFC4, MRPL16, PLP2, C11orf98, AKAP8L, MLH1, ENO2, TBR1, PMM1, CNP, FLNC, ALDH9A1, RPL35A, RPL27A, UGDH, AGTRAP, TLN2, RABGGTB, RPL36A, DOCK7, SRP54, PDP1, PPP2R2D, PLP1, PSMD10, TSPAN14, C16orf96, PCDHA6, NFKB2, GTF2F1, CHERP, MOV10, ALDH1A3, MRPS18B, NDUFS8, ECH1, ATP5MG, RPL17, TRIO, DYNC1LI1, ANKRD54, PRAF2, HBA2, STT3B, MIA3, MAP1B, RPS18, HDAC6, RPL10, MED16, RPS2, AIMP2, SGTA, ATXN2L, ETFDH, PRDX6, DNAJC5, COX20, ATAD3A, SRP72, RAP1B, WDR18, NUBPL, DIAPH1, SLC16A7, PNO1, RTN4IP1, ETFB, RTN3, HNRNPR, TUBB2B, AP2S1, TCP1, RPL35, SAR1A, GNG12, SPATS2, ATP5ME, OGFRL1, PTCD3, PIH1D1, ILF3, TRMT112, ACAP1, TMUB1, KRT16, RPL8, RPL6, PSMB3, PCYT1A, OS9, ATP1A4, SPTAN1, PCMT1, FLAD1, SART3, SEMG2, LYZ, ARF4, PPL, H3-3A, CDK1, CTTNBP2NL, MRPS9, DECR2, PSMA3, ITPA, RPL10A, FRG1, ACTN1, SDHB, CSNK2A1, POP7, FAM241A, DNAJA3, RPL26, KRT77, ETHE1, H2AJ, VPS16, PRKAR2A, KRT7, EIF3K, NLRP13, MRPL40, AJUBA, ERAL1, EIF3B, PHLDA1, IKBKG, NSF, MRM3, OAT, FBXO2, ATP5PO, PSMC6, BCLAF1, SERBP1, MCM3, GMPPA, HMGA2, GNAQ, CD59, NCSTN, PRRC2C, HDLBP, UCHL5, MTOR, GPHN, PSMD3, AHNAK, PTPMT1, ASAP2, PLSCR1, PIGS, ZNRD2, ARL6IP1, TMEM41A, SURF4, KRT74, KLC2, DTYMK, EIF2S1, PDCD6, AMBRA1, PPP2R2A, FGFR2, MROH8, TRIM56, STIM1, DPYSL2, MRPL48, OPA1, HMGCL, TNPO2, STRN, IPO5, MRM1, EBNA1BP2, VCP, GNAI2, SGTB, SURF1, VAPB, CD109, SDHA, BECN1, OPA3, FAM111B, NDUFB10, SYMPK, NHSL3, HNRNPDL, RTN4, DHCR7, TPD52L2, RABAC1, LONP1, HPS6, NAP1L1, ACTR1A, DDX3X, CYB5B, PLOD3, HNRNPD, PDIA3, SPATS2L, COQ8A, CCT6B, DHX57, CD44, PRPF6, HTATSF1, EIF2B4, MRPS26, BEND3, NECTIN2, MRTO4, RABL3, HNRNPL, NAT10, RBM17, DYSF, KIF11, EPPK1, MPHOSPH6, MED15, MKI67, PEX3, ADAR, RPL23A, VDAC1, GNAO1, RPN2, DDB1, FAM177A1, SRSF6, SCCPDH, L2HGDH, ALG1, LACTB, RPS29, HADHB, CLINT1, HP, SLC39A14, RPS15A, PSMD5, ACOT8, HNRNPA1, MYOF, MGST1, TTYH3, ADSS2, KRT79, RPL18, NCALD, EMC6, ITGA3, EIF3CL, BMP7, RPL28, RNPS1, DIMT1, CD63, MRPS11, GTF2B, RARS1, PIGR, CHTOP, EIF2AK2, EXOSC3, CNOT9, SET, COPZ1, SLC27A4, MRPS14, GCC2, IGF2BP2, PRPF8, MRPL15, KRT10, STX3, NDUFS5, OGDH, USP39, POLR2C, PSMC2, ESAM, PNN, BCAP31, PRPS1L1, NAGK, RPS11, PSMA1, COPA, SSR3, HRAS, H1-4, CLASP1, YBX3, RPL13A, KRT85, ITM2C, RAP2B, MYO9B, CDC42BPG, PVR, RPL22, TSC2, SUPT16H, MRPL45, TUBB4A, ENTPD2, DEPDC1, MRPL1, SRP68, TUBB8, LUC7L, ATP2B1, SPTBN1, SRSF9, BRIX1, PYCR3, RPSA, MVP, PRXL2A, PA2G4, TUBB3, POP1, YWHAB, PFDN2, WDR6, TMEM109, DSC1, CIAO1, GLG1, IGF2BP3, RTCB, MRPS31, CTSB, DUSP23, YARS1, SEC13, SLC39A11, ELOC, MEA1, PPIA, XPO1, TUBA4A, ASPDH, LSM14B, SLC2A1, LYPLA1, MRPL3, CD9, LAMB3, LUC7L2, VBP1, THEM6, ANXA2, LARP1, RAB34, SPTLC1, POLR1E, MSN, PPP6C, ICAM5, ZC3H15, LGALS1, FGB, ELP5, PKM, TFB1M, CDC37, LDHB, EGFR, SYNM, ELOVL1, SNRPD2, HNRNPUL2, FAF2, TUFM, RPS16, HBB, ITGB5, PLIN2, EMD, CMSS1, CLPP, DIABLO, ATG7, CKAP4, APEH, SLCO4A1, CAD, WDR91, CCAR2, ATP6V1A, ACBD3, RALA, DDX6, PURA, NOP56, ERGIC1, ADPGK, PRKD2, RAB5C, IMPDH1, CAPNS1, SNAP23, FAS, FLII, DNAJB6, DECR1, SLC7A5, GOLGA2, USP5, SLC25A3, PYM1, RAI14, SAMD4A, CLIC1, PURB, TMA16, EXOSC2, GOLGB1, IFRD1, FBXO6, CORO1C, BCAM, GNB4, EBI3, FAM111A, ABHD12, HACL2, GANAB, NAMPT, RAP2C, PIGK, ACADM, EXOSC9, SNRPD3, EFTUD2, ALDH1L1, TAP1, COPG1, PREB, STAU2, RANGAP1, PRKAA1, HECTD3, DDX5, MATR3, AFG2B, ARHGEF4, DNAAF5, NPM1, RAB14, APOL2, ASNS, PTK7, MRPL24, PTRH2, HSP90B1, JAK1, MRPS12, SRSF7, AKAP1, SLC1A5, TMED7, NIFK, POLR2A, S100A8, BLTP3A, H2AB2, PRDX1, DCTN3, NIPSNAP2, KRT6B, STIP1, BCL2L12, HSDL2, DDX24, KPNA2, U2SURP, KNSTRN, EPHA2, LAMP1, MAP2K3, LDHA, HAUS8, TFAM, FXR1, PSMF1, TM9SF3, WDR12, LRRC7, PI4K2A, SEC16A, RAB5A, FAM162A, SKIC8, PSMC5, VCPIP1, ABCD3, NUP155, TMED4, TIMM50, RPL13, TAP2, ENAH, MTHFD2, ARFGEF2, EIF3E, NDUFAF2, CLTB, SPIRE1, ANKZF1, DCXR, TOR1A, LLGL1, NCEH1, GPX4, COMMD5, AP2A2, BLVRB, NUP88, DMBT1, CCT6A, GET3, GALNT2, AP2M1, ALG5, KPNA4, HBE1, SEC61B, RHOA, OXNAD1, SEC62, FN3KRP, SEC22B, BIN3, PPP2R1A, MST1R, SUB1, H2AB1, CYP51A1, ITGAV, IDH3B, MARCKSL1, SLC7A1, MRPL38, SOD2, MRPS22, PSMC1, KIF5C, RPS6, ENPP1, NHP2, RSBN1, NUP205, CXADR, TRAP1, GNB2, ARMC10, STRAP, BMPR2, MRPS16, ASAH1, CCDC47, DNAJC10, ZNF787, DCD, KHSRP, PHGDH, YTHDF2, EIF3I, PYGB, FTSJ1, PRSS1, EEIG2, LRPPRC, MTHFD1, HPS5, LANCL1, CELF2, STX5, RPL23, PDE4DIP, VCL, HSPD1, SUCLG1, MAP4, SEC23IP, FGG, DYNLRB1, HSPA2, HSPH1, PTPRF, MYO1B, RPS19, MVK, RPL27, SPECC1, PGRMC2, TMED5, TMEM41B, AKAP10, UPF1, RPS3A, ORM1, BCKDHA, MTERF4, SSR1, RDH11, HSD17B10, MRC2, TTC1, HBA1, TGM1, RIOK2, PSMA7, AP3B1, MGLL, BCL2L1, FAM120A, MRPL46, PELO, CLNS1A, FBL, ACSL1, MRPS24, PSMC3, POLD1, PPP1CA, MTFP1, PFKL, GOLGA1, LCN1, SLIRP, CAP1, COASY, KIF5B, SEL1L, SRM, HNRNPU, MAP7D1, CFL1, PPP1CB, GET1, SPINT2, PDZK1IP1, GAPDHS, COQ3, PLEKHG5, POLR2B, RPS12, SNRPE, KRT5, CLDN1, TARS2, SLC75A1, RPL19, SQOR, MSH2, QSOX2, CTPS1, KDSR, RHOF, CASK, EEFSEC, MXRA7, CDC42EP1, IPO9, ARL1, RFC3, MRPS6, SPOUT1, EIF6, TRIM32, CERS2, IDH3A, WDR7, ANP32B, DDX27, HNRNPA0, PHB1, AHNAK2, EXD2, UQCC2, LDAH, LETM1, TMED7-TICAM2, DYNC1H1, PPP1R12C, WFS1, RIMOC1, DHRS7B, RPL29, EEF1D, GCLM, RPS25, PECR, PTBP1, MRPL39, TRMT61A, RALY, ATL3, HNRNPA3, DNAJC9, HM13, DHRS7, RARS2, DCTN1, PPFIBP1, STX12, BCAP29, RPL31, LETMD1, SAMHD1, MOGS, SCYL2, TRMT1L, HMGA1, SYNGR2, GDF15, DYNC1LI2, CPT1A, ANO10, CARD10, HEATR3, KRT9, SF3B3, RGPD3, PSMA5, USO1, ABHD10, CCT8, FAHD2B, ATP5F1C, SHMT2, PAFAH1B1, NT5E, RAB3A, CLU, SPART, MRPS33, MRPL44, POR, ZC3H4, HINT3, TMEM87B, SRSF3, GPD2, ALOX12B, EIF3F, RPL18A, DHX9, CDO1, SLC39A7, ATP1A1, KRT3, NAPB, PATL1, COPE, PIP4P1, HSPA1B, NEK6, SEC63, ARID3B, UQCRB, STX8, CNOT2, DDX17, TMX3, NUP58, SPCS2, RBMS2, NACA2, GPATCH4, STXBP2, RRAS, STXBP3, THOP1, EEF2, EIF4E2, TPI1, ANO6, PPFIA1, MRPL28, PCBP4, COX5A, MYL12A, PTPRD, COQ9, GRSF1, DEGS1, UBE2NL, FAM234A, VPS51, PON2, RDH14, RAD23B, DNAJC7, DDX21, IMMT, LDHAL6B, TMEM40, PICALM, SYPL1, SCAMP2, EPHB2, OCIAD1, ALCAM, FBLL1, APOA1, TARDBP, MAPRE1, ITGB1, ACTR2, ALDH18A1, COPB2, RUVBL1, RFC2, EMC3, RAB18, BASP1, H1-10, JUP, RHOB, CYRIB, IQGAP1, MRPS15, SRSF4, ATP5F1B, FAU, SEC11A, VARS1, DHX30, IRAK2, RAB4A, APRT, ACACB, SNRPN, DTWD2, CAPN1, MYH9, PABPC4, UPF2, LTF, PTCD1, SIRAL1, PSME3, CLTA, CLCC1, RCC2, STOML2, MME, UBA1, GBA1, FARSA, HNRNPK, RPS7, IARS2, DPM3, FLNA, RAB2B, DYNLT3, ARHGAP29, RNF5, HLA-B, DDX23, PSMA2, A2M, DCBLD2, DDX39B, POLE3, IDH3G, PSMD12, CIAO2B, RBM39, LRRC1, UQCRC2, ADRM1, NCLN, SEMG1, DNAJA1, PLEC, BCS1L, RPL4, TPD52, CCT2, SIRT2, CYC1, PTTG1IP, TUBA1C, DPM1, FMR1, KRT37, NR3C1, CLASP2, RAB9A, RPL11, CD70, PSMB2, OSBPL8, KIRREL1, PSAP, TMEM205, VAPA, M6PR, RACK1, MCAM, RBMX2, INPP5K, MLEC, STT3A, DRG1, HSPB1, PABPC1, HADHA, CSE1L, SRP14, MRPS30, DNAJB11, PCBP1, TMX2, HMOX1, XPNPEP3, TPD52L1, CAVIN1, NVL, LMAN1, GLUD1, MAGT1, STX7, ARL8A, TIMM44, AKAP12, EIF2S3, GOLT1B, ERGIC3, FXR2, CASP14, CTU1, BSG, ARL6IP5, CHP1, MRPL18, RPS17, MRPL17, EIF4A1, ALDH1B1, KTN1, APAF1, MTDH, SEC61A1, MRPL19, CDK4, HSP90AA1, TF, TMED10, NTPCR, FHIP1A, ZMPSTE24, RAB5B, HSDL1, NOP2, POLRMT, STK26, SLFN5, RPLP1, DHX36, IKBIP, NME1, RETREG2, UBR4, DDRGK1, APOBEC3C, CAPN2, SRPK2, AXL, IGF2R, PADI2, TUBB6, RAB1B, SRSF2, MRPS23, SPCS3, CSNK2A2, LARS2, CTNNA2, CHMP6, NEMF, CD55, PWP1, LAMTOR1, DYNLL1, SNRPD1, NDUFA5, MACF1, TIMM29, SGPL1, FAM219A, DDX60, UBQLN1, NUDC, TSC22D4, TMEM43, UBL4A, USP9X, SSBP1, NSUN4, F11R, RIC8A, ILF2, MYO1C, ITGA5, SETX, TRAPPC3, KRT19, TMEM33, MRPL11, ENO1, COXFA4L3, IDH2, BOP1, ACADVL, HTRA2, MTREX, CARM1, RAN, SLC25A31, RAB3GAP1, PSME1, RPL3, SLC25A5, H1-5, RPL9, DSTN, EIF2A, DHX29, CAST, HTATIP2, CRELD1, TRIM28, PXN, PDIA6, TMCO1, ECHS1, SLC4A7, MAGED2, RANBP6, SFXN3, OBSCN, TEX264, KPNA6, SRRM1, CCT7, SFN, RPS27L, DSG1, LYAR, UMPS, ALDH7A1, IPO4, RPS26, CXXC1, GNL3, PDXDC1, UPP1, HNRNPH3, KPNA3, ITGB3, EPG5, ACOX3, SH3GLB2, WDR74, PRKCSH, RTTN, EEF1G, SACM1L, MMS19, GPR107, UBQLN2, HS2ST1, H4C1, EMC1, WDR82, CAPZB, APMAP, TUBGCP3, SDR39U1, MYL6, ICAM1, TRABD, JTB, NACA, ERP44, YWHAZ, GIT1, ARFIP1, UGGT1, NOP58, ALB, MRPS35, MCOLN2, LNPEP, TPM4, ABHD14B, MED7, GCAT, MED12, RAB8A, PPP2CA, TGM3, XRCC5, RUVBL2, HSPA1A, STX4, AIFM1, SMN1, TUBA1A, PPM1B, OGFOD3, ADAM9, KRT14, ZCCHC17, GNAI1, AGPS, RPL7, SSRP1, FUBP3, RAB15, RPL7L1, KRT26, DNAJC3, TGOLN2, APP, CLGN, MMP3, RNMT, ARF3, SRPRB, PML, PSMD8, ATP6AP1, ACP1, ARMC6, SAE1, EXOSC10, RPL30, TBC1D8B, EXOSC5, SCYL1, ADAM15, SFPQ, RBM28, ATP6V0D1, METTL3, GAPDH, ALDH4A1, AP2A1, GART, RPLP0, RPS14, TRIM25, OSTC, SCRIB, CNOT10, MOSPD2, GRIP2, CLTC, OLA1, EDC4, SERPINH1, OTUD4, NRAS, BCAS2, EIF4G2, SYNCRIP, ZC3H18, HSP90AB1, PLXNB2, ACAD8, INTS3, FMNL3, GID8, CELF1, ENG, RPGRIP1, DNAJA2, CDK18, EXOSC1, RRBP1, GNB1, FLNB, CYBA, ACSL3, PDCD10, RPL21, RALYL, MRPS7, UNC45A, MBOAT7, HNRNPUL1, DSP, TMED2, NPC1, CYB5R3, LMF2, RABGEF1, RAB27B, HPCAL1, CBLN4, TMX1, BYSL, REEP6, AP3S1, SLC7A6, RCC1L, HNRNPCL4, CSNK2B, RAB6B, UQCRC1, RPLP2, HNRNPF, PROCR, ARMC8, SLC3A2, R3HDM4, NUBP2, RPAP3, RBM4, GNAI3, LRRC47, RPS10, OSBP2, IFT54, WDR5, ATP1B3, VDAC2, RFTN1, RPL36, METTL15, RPS15, B2M, DNAJA4, CALM2, NSUN2, RAB11A, KPNB1, MCM7, PHF6, SRP19, PRRC1, KCNK1, MSI2, NOMO1, KRT2, TMEM38B, RPL14, COA7, RAD50, PSMA4, HUWE1, MYO1D, KRT8, MCMBP, SLC16A1, RPS23, ARL15, CD40, SRP9, LIN7A, KRR1, GTPBP4, KRT6A, FTH1, PRPF4, HDAC2, GET4, TBC1D15, GRWD1, STUB1, MARCKS, ACTB, SRPK1, RAB3GAP2, BAX, NFS1, RFC5, PHB2, PCYOX1, PDHB, G6PD, IPO11, OSBPL10, HSPA5, MRPS27, TLN1, U2AF2, ATP1B1, ESF1, TXNL1, FAM3C, ETFA, EIF3M, MRPS21, TPR, TCOF1, SAAL1, MBLAC2, KRT84, LRRC41, KRT13, ECPAS, RPL24, RPS20, CYP20A1, RPL15, GEMIN5, PCBP2, RPN1, HEATR6, CLPTM1L, SH3GLB1, PURG, HSPA13, RNF126, CTU2, ZFPL1, COX4I1, STX18, ATP4A, RPS8, MRPS5, P4HB, GPAA1, CCT4, MPRIP, KRT1, DNAH9, RALB, MRPL58, GFPT2, TTN, TGM2, RRP1, REEP5, NOA1, CTNNA1, FGFR1OP2, SLC25A22, RELA, SNAP29, DDX1, TTC34, GMPPB, TAF9, ATAD1, PSMC4, COG3, SART1, PDCL, EIF5B, SPAG9, RAB13, NDUFS3, MSH6, TRRAP, CCNT1, EHD1, RPL12, KRT18, CIP2A, ZWILCH, RPS27A, SLC29A1, EIF3D, FTL, EEF1E1, PDSS2, YWHAH, VPS35, TPM3, FASN, FECH, FAM114A1, EXOSC7, NAPA, CKAP5, DYNLL2, ANP32E, RAB10, PGK1, PDHX, NARS1, RPS9, TOR1AIP2, CDC50A, TRMT6, RRS1, RAB21, MRPL10, GNA11, NCBP2, TUBA1B, CLTCL1, UTRN, TRIP12, RAB31, RSL1D1, TEP1, AARS2, SLC25A1, TM9SF4, PLIN3, IARS1, RRP9, USP4, ACTR1B, EIF2S2, LAMP2, RPS13, MMGT1, GALK1, IMPDH2, RPL38, FUBP1, WDR77, LSS, GSTP1, ACTBL2, CNN2, ECE1, SNRNP200, ZCCHC8, DARS1, HLA-C, MAT2A, LYPLA2, OSGEP, XRCC6, TUBB, CC2D2A, UQCRFS1, RPS4X, VIM, MBP, FMNL1, ABCF2, PFN2, RPF2
Column: mmc3.xlsx-Sheet1-Unnamed_2

Paper: PMC10840477
